Paper: PMC11893752
Gene lists read by software from the paper's tables and supplementary files (Rummagene). Names were converted to human gene symbols, whatever the organism studied; row order is not kept.

Column: 41467_2025_57470_MOESM1_ESM.pdf-112-Unnamed_0
Genes (38): AOAH, BATF3, BCL2L14, CCL20, CCL3, CCL3L3, CCL4, CLIC3, FCRL6, FOSL1, G0S2, GZMB, GZMK, IFIT3, IFNG, IL10, IL2, IL9, LAG3, LIF, NEXN, NME1, NPW, POLR3G, PTGDR, SAMD3, SEMA7A, SLC27A2, SLC29A1, SPAG1, TMEM9, TNIP3, USP18, XCL1, YRDC, ZBED2, ZBTB32, ZNF683

Column: 41467_2025_57470_MOESM1_ESM.pdf-122-Unnamed_0
Genes (30): ALOX15, CA2, CCL13, CCL15, CCL19, CCL5, CCR7, CD36, CXCL10, CXCL11, CXCL9, EDN1, FGL2, FN1, HRH1, HS3ST2, HSD11B1, IGF1, IL15RA, IL2RA, IL6, IL7R, INHBA, IRF1, LIPA, MRC1, MS4A4A, P2RY14, TGFBI, TLR5

Column: 41467_2025_57470_MOESM4_ESM.xlsx-Data_2-Supplementary_Data_File_2_CD8_T_cell_activation_pathway_genes_IFN-g_response_cytokines_and_cytolytic_pathways_and_T_cell_proliferation_genes
Genes (203): ABCB1, ADAM19, ADAP1, ADGRG1, ADRB2, ALPK1, AOAH, APOBEC3H, APOL1, APOL2, APOL6, ATP8B4, B3GAT1, BATF3, BCL2L14, BST2, C12orf75, C1orf21, CADM1, CCL20, CCL3, CCL3L3, CCL4, CCL4L2, CCL5, CCR1, CCR5, CD226, CD244, CD70, CD8A, CD8B, CEBPD, CES4A, CHN2, CLIC3, CMC1, CMPK2, COLGALT2, CRTAM, CSF2, CST7, CTBP2, CTSW, CX3CR1, CXCR6, CYRIA, DAPK2, DDX60, DKK3, DRC9, DTHD1, DTX3L, EGR2, EIF2AK2, ELOVL6, EOMES, EPSTI1, ERAP2, ETV7, F2R, FAM3C, FASLG, FBXO6, FCGR3A, FCRL3, FCRL6, FEZ1, FGFBP2, FGR, FKBP1B, GALNT3, GBP1, GBP4, GBP5, GBP7, GNLY, GZMA, GZMB, GZMH, GZMK, HAPLN3, HAVCR2, HELZ2, HERC6, HLA-DPB1, HOPX, IER3, IFI30, IFI35, IFI44, IFI44L, IFI6, IFIH1, IFIT2, IFIT3, IFIT5, IFITM3, IFNG, IL10, IL18RAP, IL26, IL9, IRF1, IRF7, ISG15, ISG20, JAK2, JAKMIP1, KIR2DL4, KIR3DL2, KLRC1, KLRC2, KLRC4, KLRD1, KLRF1, KLRG1, LAG3, LGALS3BP, LGALS9, LILRB1, LPIN2, LPP, LTA, METRNL, MICAL2, MSC, MX1, MXRA7, NCR1, NCS1, NEXN, NKG7, OAS1, OAS2, OAS3, PARP10, PARP12, PARP14, PARP9, PDGFD, PHLDA1, PLAAT3, PLCG2, PLEK, PLPP1, PPP2R2B, PRDM1, PRF1, PTGDR, PTMS, RALB, RCAN2, RDH10, RTP4, S1PR5, SAMD3, SAMD9L, SCD5, SDC4, SECTM1, SEMA4A, SEMA7A, SETBP1, SLAMF1, SLAMF7, SLC27A2, SLC37A3, SLC4A10, SOCS1, SP110, SPAG1, ST8SIA4, STAT1, STAT2, SYNGR1, SYTL2, TAF4B, TAFA2, TAP2, TGFBR3, TIMD4, TMCC3, TNF, TNFRSF9, TNFSF10, TNIP3, TPRG1, TRAFD1, TRIM21, TRIM22, TTC16, TYROBP, UBE2L6, ULBP2, USP18, XAF1, XCL1, XCL2, ZBED2, ZBTB32, ZEB2, ZNF683

Column: 41467_2025_57470_MOESM4_ESM.xlsx-Data_2-Unnamed_1
Genes (69): ANKLE1, ANKRD13B, ATAD3A, ATAD3B, BOP1, CCDC86, CDC20, CENPN, CENPV, CHEK1, CKS2, CTPS1, CYP27B1, DDIAS, DGAT2, DLL3, EBNA1BP2, ECE2, EIF4EBP1, EPOP, F12, FABP5, FKBP4, FOSL1, G0S2, GAL, GCK, GINS2, GJB6, HPDL, HSPE1, IFRD2, IL2, KCNK15, LIF, METTL1, MFSD2A, MRPL12, MRTO4, NLN, NME1, NOLC1, NOP16, NPW, ODC1, ORC6, PDSS1, POLR1G, POLR3G, POLR3H, PUS7, PYCR1, RPP25, RRP9, SH2D4A, SLC29A1, SMKR1, SRM, TEDC2, TIMM8A, TLCD1, TMEM52, TMEM97, TOMM40, TRAP1, TTLL12, UCK2, WDR4, YRDC

Column: 41467_2025_57470_MOESM5_ESM.xlsx-DEG-Unnamed_1; 41467_2025_57470_MOESM5_ESM.xlsx-DEG-Unnamed_8
Genes (870): A1BG, AAK1, ABCA1, ABCA2, ABCA5, ABCA7, ABCB1, ABCC2, ABCD2, ABCG1, ABHD4, ABI2, ABTB1, ACACB, ACADVL, ACAP3, ACAT2, ACBD4, ACOT9, ACP5, ACSL1, ADA2, ADAM19, ADAMDEC1, ADAMTS10, ADD3, ADGRE2, ADHFE1, AFAP1L2, AGO4, AHNAK, AKNA, AKT3, ALAS1, ALDH1A1, ALDH2, ALOX5, ALOX5AP, ALS2CL, AMT, ANKLE1, ANKRD22, ANKRD34A, ANKRD36, ANKRD36C, ANKRD42, ANKRD44, ANXA2R, AOAH, AP3S2, APBB3, APOE, AQP3, ARHGAP33, ARHGAP45, ARHGAP9, ARHGDIB, ARHGEF1, ARL17A, ARL4C, ARRDC2, ASCC1, ASPHD2, ATF5, ATM, ATOSA, ATP6V1E2, ATP6V1G2, ATXN1, AVIL, B3GALNT1, B9D2, BATF2, BATF3, BBC3, BBS1, BBS2, BCAS3, BCL2L14, BCL9L, BHLHE22, BIN1, BLK, BLTP1, BMP8B, BNIP3L, BRWD1, BTD, BTG1, BTN3A1, BYSL, C11orf21, C11orf71, C14orf132, C16orf86, C1QA, C1QC, C1QTNF6, C1orf162, C2, C21orf58, C22orf15, C2orf92, CA2, CALCOCO1, CAMK4, CAPS, CARMIL3, CARNS1, CASP5, CBX7, CCDC146, CCDC159, CCDC191, CCDC69, CCL13, CCL18, CCL19, CCL2, CCL20, CCL22, CCL3, CCL3L3, CCL4, CCL4L2, CCL8, CCND2, CCR1, CD101, CD109, CD1C, CD200, CD200R1, CD226, CD248, CD274, CD276, CD38, CD3G, CD52, CD70, CD79A, CD9, CD96, CDC42BPG, CDHR3, CDKN1A, CENPF, CENPH, CERK, CERKL, CFAP44, CFAP95, CGAS, CHD2, CHD3, CHEK1, CHML, CHMP5, CHPF, CHRNA5, CHRNA6, CKAP4, CLEC10A, CLEC2B, CLEC5A, CLIC1, CLIC3, CLMB, CMPK2, CNP, COL15A1, COL6A2, COL6A3, CORO1A, CORO1C, CPM, CPVL, CREM, CRIP1, CRTC1, CSAD, CSF2RA, CSF2RB, CSGALNACT1, CTC1, CTDSP2, CTLA4, CTNNBIP1, CTSC, CTSF, CTSL, CTSW, CTTN, CUBN, CXCL10, CXCL11, CXCL13, CXCL9, CXCR4, CXCR5, CXXC5, CYLD, CYP2D6, CYP4V2, CYP51A1, CYSLTR1, DACT1, DCHS1, DDIAS, DDIT4, DENND4C, DGKA, DHCR24, DHCR7, DHRS1, DHRS3, DIXDC1, DLEC1, DNAH1, DNAJB5, DNASE1, DOCK10, DOCK11, DOCK4, DOCK9, DPEP2, DRAM1, DRC9, DTX3, DUSP10, DUSP6, DYRK3, EDAR, EEIG1, EFCAB13, EGFL8, EHD4, ELAPOR2, ELL2, ELOVL6, EMP1, ENDOD1, ENOPH1, ENPP2, ENTREP3, EPHA1, EPHA4, EPHB6, EPHX2, ERAP2, ERFL, ETS1, EVI2A, EVI2B, EVI5L, EVL, EXOSC9, F13A1, F5, FAAH2, FADS1, FADS2, FAM110A, FAM153A, FAM184A, FAM229A, FBLN5, FBP1, FBXO32, FCGBP, FCGR1A, FCGR2A, FCMR, FCN1, FCRL6, FFAR2, FGD2, FGL2, FGR, FHIT, FHL3, FICD, FKBP4, FLT1, FLT3LG, FMNL1, FMNL2, FN3K, FOSL1, FOXO4, FPR3, FUCA1, FURIN, FXYD2, G0S2, GABARAP, GABARAPL1, GAL3ST4, GALNT2, GALR2, GAPT, GATA3, GBP3, GCNT1, GCOM1, GDPD3, GEM, GIMAP1, GIMAP7, GK, GLDC, GLIPR1, GM2A, GMFG, GMNN, GMPR, GNA15, GNAO1, GNLY, GNPNAT1, GOLGA6L9, GOLGA7B, GOLGA8O, GOLGA8R, GOLGB1, GPA33, GPR174, GPR18, GPR180, GPR55, GPRASP1, GRAMD1B, GRAPL, GSDMB, GSTM2, GZMB, GZMH, GZMK, H2AJ, HAVCR2, HDAC5, HECTD4, HERC1, HERC2, HERC5, HES4, HESX1, HHEX, HIF1A, HK2, HLX, HMGCS1, HOPX, HPCAL4, HSD11B1, HSD11B2, HSPA1A, HSPA1B, HYI, ICOS, ID3, IDO1, IFI27, IFIT1, IFIT2, IFIT3, IFITM3, IFNG, IFT80, IGFBP4, IGIP, IKZF2, IL10, IL11RA, IL12RB2, IL15RA, IL16, IL17F, IL1B, IL1RN, IL2, IL21, IL22, IL2RA, IL3, IL31, IL4I1, IL4R, IL6, IL9, INPP4A, INSIG1, IPCEF1, IQSEC3, IRAG2, IRF8, ITGA6, ITGAE, ITGAL, ITGAM, ITM2A, ITPKB, ITPRIPL2, IZUMO4, JAML, KANK2, KANTR, KAT6B, KBTBD8, KCNJ2, KCTD11, KCTD7, KLF12, KLF2, KLHDC1, KLHDC2, KLHL24, KLHL3, KLRB1, KLRG1, KMT2A, KMT5C, KRT72, KRT73, L2HGDH, LAG3, LAP3, LCK, LDLRAD4, LDLRAP1, LENG8, LFNG, LGALS3, LIF, LILRB4, LIMD2, LINGO3, LIPG, LMF1, LMF2, LMNB1, LMNTD2, LPAR6, LRP1, LRRC37B, LRRN2, LSP1, LTB, LTBP3, LY86, LYN, LYRM9, LYSMD4, LYZ, LZTS3, MACF1, MACIR, MAF, MAFB, MAL, MAMLD1, MAN1C1, MAP2K6, MAP3K1, MAP3K3, MAP4K2, MAPK8IP3, MAPKAPK2, MARCHF2, MARCHF8, MAST3, MASTL, MCEMP1, MCOLN2, MEFV, MEGF6, MEGF9, METRNL, MFGE8, MIMS2, MKI67, MLLT3, MMP1, MMP13, MMP14, MOAP1, MPEG1, MPP2, MPP7, MPV17L2, MPZ, MPZL1, MRC1, MRNIP, MROH1, MS4A3, MSMO1, MTAP, MTX3, MUC1, MUC20, MX1, MX2, MXD4, MYBL2, MYO15B, MYO1G, MYZAP, MZF1, N4BP2L1, NAMPT, NATD1, NBPF19, NDFIP2, NDRG2, NECTIN2, NECTIN3, NEFH, NELL2, NEXN, NFIL3, NIPAL1, NIPAL4, NKD1, NKTR, NLRC3, NLRC5, NLRP1, NME1, NMT2, NOL4L, NPHP3, NPW, NR3C1, NR3C2, NRBP2, NRCAM, NRROS, NT5C3A, NUCB2, NUDCD1, NUDT13, NXPH4, OAS1, OAS2, OBSCN, OLFM2, OMA1, OPN3, ORAI2, OSM, OXCT1, P2RY10, P2RY2, PAIP2B, PALS1, PAM, PAN2, PARP15, PATL2, PBX4, PBXIP1, PCMTD2, PCP2, PCSK4, PDCD4, PDE3B, PDGFA, PDIA4, PDIA5, PDIA6, PDK2, PER1, PFKM, PGAM1, PHF1, PHLDA2, PI4K2B, PIK3AP1, PIK3IP1, PILRA, PINK1, PLA2G7, PLAAT4, PLAGL1, PLAUR, PLCD1, PLCH2, PLCL1, PLEC, PLEK, PLEKHB1, PLGRKT, PLK1, PLOD2, PLPPR3, PLS1, PLSCR1, PLXDC1, PMP22, PNMA3, PNP, PNPLA7, PNPT1, PNRC1, POLB, POLD4, POLR1G, POLR3G, POLR3K, POU6F1, PPP1R27, PPP1R3E, PPP3CA, PRDM1, PRDM8, PRF1, PRKD3, PRMT2, PROB1, PRR33, PRSS23, PTGDR, PTMS, PTPRF, RAB11FIP1, RAB11FIP4, RAB13, RAB27A, RAB30, RALGAPA2, RAPGEF2, RARG, RASGRP1, RASGRP2, RASSF2, RBL2, RBM47, RCAN1, RCOR3, RGL1, RGPD1, RGPD2, RGS16, RHBDD2, RHEBL1, RIN2, RNASE1, RNASE6, RND3, RNF166, RNF175, ROBO1, ROGDI, RTL6, S100B, SAMD3, SAMD4A, SAP25, SASH1, SBK1, SCD, SDC3, SEC24D, SEC31B, SECTM1, SELENOM, SEMA4A, SEMA6C, SEMA7A, SENP7, SEPTIN1, SEPTIN9, SERPING1, SESN3, SFXN3, SGSH, SGSM2, SH2D1B, SH2D3C, SH2D5, SH3KBP1, SH3TC1, SHOX2, SIGLEC1, SIPA1L2, SIRPG, SIT1, SLA2, SLAMF1, SLC12A7, SLC19A2, SLC22A17, SLC25A10, SLC25A29, SLC26A11, SLC27A2, SLC29A1, SLC2A1, SLC2A4RG, SLC2A6, SLC38A5, SLC43A3, SLC46A3, SLC9A9, SLCO2B1, SLCO3A1, SMARCD3, SMIM14, SMPD1, SMTN, SNED1, SNN, SNPH, SNX30, SOCS2, SORL1, SOS2, SPAG1, SPATS2L, SPEG, SPHK1, SPINK2, SPINT2, SPON1, SPRED1, SPRED2, SPSB3, SRC, SSBP2, ST3GAL3, ST3GAL6, STAB1, STARD5, STEAP4, STING1, STK3, STK39, STOM, STRIP2, SULT1A3, SUN2, SVIP, SYNE2, SYNGAP1, SYNM, SYTL1, SYTL3, TANC2, TBC1D10C, TBC1D4, TCEA3, TCP11L2, TDO2, TERT, TFDP2, THAP8, THEMIS, THG1L, TIPE1, TIPIN, TLCD1, TLDC2, TLE2, TLR8, TMC6, TMC8, TMCC2, TMEM106A, TMEM135, TMEM175, TMEM191B, TMEM63A, TMEM71, TMEM91, TMEM97, TMIGD2, TMTC1, TNFAIP2, TNFRSF12A, TNFRSF14, TNFRSF8, TNFRSF9, TNFSF10, TNFSF11, TNFSF12, TNFSF13, TNIK, TNIP3, TNK2, TNNT3, TNRC6B, TNS3, TOM1L2, TPM4, TPRG1L, TRABD2A, TRAF3IP3, TRAT1, TRERF1, TRIB1, TRIM73, TRPV1, TSC22D3, TSPAN32, TSPOAP1, TTC39C, TTLL12, TUBA1C, UBASH3A, UBE2S, UBXN11, UCP2, UPK3BL2, USP18, USP35, UTRN, UTY, VAMP1, VASH1, VCAM1, VIPR1, VMAC, VNN2, VPS13C, VSIG1, VSIG4, WDR86, WDTC1, WEE1, WHRN, WNT10A, XAGE1A, XCL1, XCL2, XIRP1, XYLT1, YBX3, YPEL1, YPEL2, YPEL3, YPEL4, YPEL5, YRDC, ZBED2, ZBTB1, ZBTB32, ZC3H12D, ZER1, ZHX2, ZMAT1, ZNF14, ZNF181, ZNF226, ZNF331, ZNF345, ZNF445, ZNF540, ZNF548, ZNF555, ZNF563, ZNF652, ZNF671, ZNF683, ZNF704, ZNF83, ZNF831, ZNF862, ZSCAN18

Column: 41467_2025_57470_MOESM6_ESM.xlsx-Clusters-Unnamed_6
Genes (324): A2M, ABCA1, ABCC5, ABL2, ADAM28, ADAP2, ADGRG6, ADM, ALG13, ALPK3, AP2A2, APBB3, APOC1, APOE, ARHGAP21, ARL4C, ATF3, ATP13A3, ATP1B3, ATP2A2, ATP2C1, ATP6V0A1, AXL, BAG3, BCL2A1, BHLHE41, BTG2, C1QA, C1QB, C1QC, C2, C3, C3AR1, C5AR1, CCL3, CCL4, CCL4L2, CCNH, CCNL1, CCRL2, CD14, CD163, CD209, CD69, CD72, CD80, CD81, CD83, CD84, CDKN1A, CEBPB, CHD2, CHMP1B, CHORDC1, CITED1, CLK1, CPEB4, CPED1, CPM, CREG1, CREM, CSGALNACT1, CSRNP1, CTSB, CTSC, CTSL, CXCL1, CXCL12, CXCL16, CXCL2, CXCL3, CXCL8, DAB2, DAPK1, DDIT3, DDX24, DDX5, DMXL2, DNAJA1, DNAJA4, DNAJB1, DNAJB4, DNAJB6, DST, DUSP1, DUSP16, DYNC1H1, EGR1, EIF4A2, EIF4A3, ELL2, ERN1, ETV3, FCGR2A, FCGR3A, FCGR3B, FCHO2, FHIT, FILIP1L, FKBP4, FMN1, FMNL2, FN3K, FNDC3A, FOLR2, FOS, FOSB, FOSL2, FRMD4A, FRMD4B, GADD45B, GADD45G, GAS2L3, GATM, GCH1, GIMAP5, GLA, GLS, GLUL, GNA13, GNAS, GOLGB1, GPNMB, GPR155, GPR183, GPR34, GPR84, HERC1, HERPUD1, HES1, HEXA, HIF1A, HNRNPU, HSD17B7, HSP90AA1, HSPA5, HSPA6, HSPB1, HSPD1, HSPE1, HSPH1, ICAM1, IDI1, IER2, IER3, IER5, IFITM10, IFRD1, IGF1, IGSF21, IL1B, IL2RA, INSIG1, IRF8, ITGAV, ITM2B, JUN, JUNB, JUND, KCNMA1, KCTD12, KIF1B, KLF2, KLF4, KLF6, LAIR1, LAMP2, LAPTM4A, LGALS3BP, LGMN, LILRB5, LMNA, LPAR6, LRP1, MACF1, MAF, MAFB, MAFF, MANBA, MAP3K8, MAPRE2, MARCKS, MCL1, MCTP1, MERTK, MFSD1, MKNK2, MRC1, MRC2, MS4A4A, MS4A4E, MS4A6A, MS4A7, MSR1, MT-ATP8, MT-CO1, MT-CO2, MT-CO3, MT-CYB, MT-ND4L, MT-ND5, MT-ND6, MXD1, NABP1, NAMPT, NEU1, NFKBIA, NFKBIZ, NINJ1, NMRK1, NPC1, NR4A1, NR4A2, NR4A3, NRP1, NRP2, NUFIP2, NUP58, NUPR1, OLFML2B, OTUD1, P4HA1, PARP14, PDE4DIP, PDGFB, PER1, PER3, PFKFB3, PHACTR1, PHLDA1, PIK3IP1, PLAU, PLAUR, PLD3, PLIN2, PLK3, PLTP, PLXDC1, PLXDC2, PLXND1, PNPLA7, PNRC1, PPP1R15A, PRMT9, PRNP, PSME4, PXDC1, RALGDS, RANBP2, RASGEF1B, RASSF4, RBM47, REL, RGS1, RGS16, RGS2, RHOB, RIPK2, RNASE1, RNF149, S100A1, SAT1, SDC3, SDCBP, SDS, SEC14L1, SELENOP, SERPING1, SERPINH1, SGK1, SH3PXD2B, SIGLEC1, SIGLEC10, SIPA1L2, SLC11A2, SLC15A3, SLC19A2, SLC1A3, SLC3A2, SLC40A1, SLC4A7, SLC5A3, SLC7A8, SLCO2B1, SNAP23, SNX9, SOD2, SPP1, SQSTM1, SRRM2, ST6GAL1, STAB1, TAGAP, TANC2, TBC1D16, TCF12, TCF4, TCHH, TENT5A, TFRC, TIMP2, TIPARP, TLR2, TMEM176B, TNFAIP3, TNFSF9, TREM2, TSPYL2, UBC, USP36, USP53, VEGFA, VMO1, VMP1, VSIG4, WDR45B, WSB1, ZC3HAV1, ZFAND2A, ZFAND5, ZFHX3, ZFP36, ZNF10, ZNF331

Column: 41467_2025_57470_MOESM6_ESM.xlsx-Clusters-Unnamed_14
Genes (68): A2M, AP2A2, APOC1, APOE, ARPC5, ASAH1, B2M, C1QA, C1QB, C1QC, C2, C3, C3AR1, CD14, CD209, CD63, CD68, CD81, CMKLR1, CTSB, CTSC, CTSD, CTSL, CXCL12, CXCL9, DAB2, EPB41L2, FCGBP, FCGR3A, FCGRT, FCHO2, FOLR2, FRMD4A, FTL, GAL3ST4, GPNMB, GPR34, HLA-E, ITM2B, LGALS3BP, LGMN, LILRB5, MAF, MAFB, MARCKS, MERTK, MRC1, MS4A4A, MS4A6A, MS4A7, MSR1, NPC2, NRP1, NUPR1, PLD3, PLTP, PRDX1, PSAP, RNASE1, SASH1, SDC3, SELENOP, SERPING1, SLC1A3, SLC40A1, SLCO2B1, STAB1, TMSB4X

Column: 41467_2025_57470_MOESM6_ESM.xlsx-Clusters-Unnamed_22
Genes (276): ACSL1, ANKLE2, ANKRD28, ANPEP, ANXA1, APOBEC3A, AQP9, AREG, ARL5B, ASGR1, ASGR2, ATP13A3, ATP1B3, ATP2B1, ATP5MC2, B4GALT5, BCL11A, BCL2A1, BCL3, BHLHE40, BIRC3, BST1, BTG1, C1orf162, C5AR1, C9orf72, CARD16, CCL20, CCL3, CCL3L1, CCL4, CCL4L2, CD300E, CD36, CD37, CD44, CD52, CD55, CD83, CDA, CDC42EP2, CDKN1A, CENPW, CFLAR, CFP, CHD1, CHMP1B, CLEC4E, COTL1, COX4I1, COXFA4L3, CREM, CSF3R, CSRNP1, CSTA, CTSS, CXCL2, CXCL8, CYB5D1, CYP1B1, CYRIA, DDX21, DGKD, DNAAF1, DNAJB6, DUSP2, EAF1, EHD1, EIF1, EIF3K, EIF4G2, ELL2, EMP3, EOLA1, EREG, ERGIC1, FAU, FCAR, FCN1, FGR, FLNA, FLOT1, FOSL2, FPR1, FPR2, FTH1, G0S2, GABARAP, GABARAPL1, GLRX, GPR183, GPR35, GSTP1, H3-3A, HBEGF, HCST, HIGD2A, HSP90AA1, HSP90AB1, HSPD1, HSPE1, ICAM1, IER3, IFI30, IL10, IL1A, IL1B, IL1RN, IRAK1, IRF1, ISG20, ITGA5, ITGAX, JMY, KCNE3, KDM6B, LAMTOR4, LDLR, LGALS2, LILRA5, LPCAT1, LST1, LTA4H, LYZ, MAFG, MAP2K1, MAP2K3, MAP3K2, MCEMP1, METRNL, MMP19, MOB3A, MPHOSPH6, MRPS6, MT2A, MXD1, MYO1G, NAMPT, NCF2, NFE2L2, NFIL3, NFKB1, NFKB2, NFKBIA, NFKBID, NFKBIZ, NLRP3, NR4A2, NR4A3, NRGN, NUP214, OAZ1, OLR1, OSM, OXSR1, PABPC1, PDE4A, PDE4B, PFDN5, PHACTR1, PIM3, PLAUR, PLBD1, PLEK, PLEKHG2, PLSCR1, PNPLA8, PNRC1, PPIF, PPP1R15B, PPP1R18, PRDM1, PTGS2, PTPRE, PTX3, RASGEF1B, RASSF5, RELT, RILPL2, RNF19B, RPL11, RPL13, RPL13A, RPL17, RPL18, RPL18A, RPL24, RPL26, RPL28, RPL29, RPL30, RPL32, RPL34, RPL35A, RPL36, RPL37, RPL39, RPL41, RPL6, RPLP1, RPLP2, RPS12, RPS13, RPS14, RPS15, RPS15A, RPS16, RPS17, RPS19, RPS23, RPS24, RPS26, RPS28, RPS8, RPS9, S100A10, S100A11, S100A12, S100A4, S100A6, S100A8, S100A9, SAMSN1, SDC4, SELENOK, SEMA6B, SERPINA1, SH3BGRL3, SLC11A1, SLC16A10, SLC24A4, SLC25A19, SLC25A37, SLC25A6, SLC7A5, SOCS3, SOD2, SORL1, SRA1, SRGN, SRSF5, STX11, STXBP2, SYTL3, TAMALIN, TGIF1, THAP2, THBD, THBS1, TIMP1, TIPARP, TKT, TNFAIP3, TNFAIP6, TNFSF14, TNIP3, TOM1, TOMM7, TRAF3IP3, TREM1, TSPO, TTC7A, UBA52, UPP1, USP36, VCAN, VEGFA, VIM, XBP1, YPEL5, ZBTB16, ZC3H12A, ZFP36, ZNF267, ZNF281, ZNF331

Column: 41467_2025_57470_MOESM6_ESM.xlsx-Clusters-Unnamed_30
Genes (135): ACAP1, ACTB, ACTG1, AFF3, ARHGAP9, ARPC1B, ARPC3, ATP5MG, C1orf162, CD1C, CD1D, CD1E, CD207, CD52, CFP, CKLF, CLEC10A, CLEC4A, COL9A2, COMMD6, CORO1A, CRIP1, EEF1A1, EEF1B2, EEF1G, EEF2, EIF3K, FAU, FCER1A, FGR, FLT3, GAPT, GDI2, GSTP1, HLA-DPB1, ICAM3, JAML, LGALS2, LIMD2, LSP1, LST1, LYZ, MYL12A, MYL12B, NACA, NAP1L1, NAPSA, PAK1, PFDN5, PLAC8, PLD4, PPA1, RACK1, RGS19, RPL10, RPL10A, RPL11, RPL12, RPL13, RPL13A, RPL14, RPL15, RPL17, RPL18, RPL18A, RPL19, RPL21, RPL22, RPL23A, RPL24, RPL26, RPL27, RPL28, RPL29, RPL3, RPL30, RPL31, RPL32, RPL34, RPL35, RPL35A, RPL36, RPL36A, RPL37, RPL37A, RPL39, RPL4, RPL41, RPL5, RPL6, RPL7A, RPL8, RPL9, RPLP0, RPLP2, RPS11, RPS12, RPS13, RPS14, RPS15, RPS15A, RPS16, RPS17, RPS18, RPS19, RPS2, RPS21, RPS23, RPS24, RPS25, RPS26, RPS27, RPS27A, RPS28, RPS29, RPS3, RPS3A, RPS4X, RPS5, RPS6, RPS7, RPS8, RPS9, RPSA, S100A6, SAMHD1, SERPINF2, SH3BGRL3, SLC25A5, SLC25A6, SLC38A1, SMDT1, SYTL1, TMSB10, UBA52

Column: 41467_2025_57470_MOESM6_ESM.xlsx-Clusters-Unnamed_38
Genes (365): ALDH7A1, ALOX5AP, ANLN, ANP32B, ANP32E, ANXA2R, APOBEC3B, ARHGAP11A, ARHGAP19, ASF1B, ASPM, ATAD2, ATAD5, ATL3, AURKA, AURKB, BANF1, BARD1, BAZ1B, BCL2L12, BIRC5, BLM, BRCA1, BRCA2, BRD8, BRIP1, BRME1, BUB1, BUB1B, BUB3, C21orf58, C2CD3, CALM3, CARHSP1, CASP2, CBFB, CBX5, CCDC167, CCDC34, CCNA2, CCNB1, CCNB2, CCNE2, CCNF, CCP110, CDC20, CDC25B, CDC25C, CDC45, CDC6, CDCA2, CDCA3, CDCA5, CDCA7L, CDCA8, CDK1, CDK5RAP2, CDKN2C, CDKN3, CDT1, CENPE, CENPF, CENPK, CENPL, CENPM, CENPN, CENPO, CENPP, CENPS, CENPU, CENPW, CEP152, CEP295, CEP43, CEP55, CEP78, CHEK1, CHEK2, CIP2A, CIT, CKAP2, CKAP2L, CKAP5, CKS1B, CLSPN, COMMD4, CPAP, CTCF, CTDSPL2, CX3CR1, DDX11, DDX39A, DEK, DEPDC1B, DERL3, DHFR, DIAPH3, DLGAP5, DNAJC9, DNMT1, DTL, DTYMK, DUT, DYNC2I2, E2F2, E2F7, E2F8, ESCO2, ESPL1, EZH2, FAM111A, FAM111B, FANCA, FANCC, FANCD2, FANCG, FANCI, FANCM, FBF1, FBXO43, FDPS, FEN1, FOXM1, GALM, GBA1, GEMIN5, GEN1, GGH, GINS1, GINS2, GINS3, GMNN, GPSM2, GTSE1, H1-2, H1-3, H1-4, H1-5, H2AC11, H2AC12, H2AC16, H2AX, H2AZ1, H2AZ2, H2BC18, H2BC9, H3C10, H3C2, H3C3, H3C4, H3C7, H4C3, H4C6, H4C8, HACD3, HAT1, HAUS1, HAUS8, HELLS, HIRIP3, HJURP, HLTF, HMGB1, HMGB2, HMGB3, HMGN2, HMGXB4, HMMR, HNRNPAB, HNRNPLL, IARS1, IDH2, IFNAR1, IFNG, INCENP, IQGAP3, ITGB3BP, JPT2, KCNQ3, KIF11, KIF14, KIF15, KIF18B, KIF20A, KIF20B, KIF22, KIF23, KIF2C, KIF4A, KIFC1, KLHL22, KNL1, KNSTRN, KNTC1, KPNA2, LIG1, LMNB1, LMNB2, LSM4, MAD2L1, MAST2, MCM10, MCM2, MCM3, MCM4, MCM5, MCM6, MCM7, MCM8, MELK, MKI67, MNAT1, MND1, MRPL17, MSH5, MTHFD1, MXD3, MYBL2, NASP, NCAPD2, NCAPG, NCAPG2, NCAPH, NCAPH2, NDC80, NEIL3, NEMP1, NR2C2AP, NRM, NSD2, NUCKS1, NUDT1, NUF2, NUP205, NUP210, NUSAP1, OIP5, ORC6, PAQR4, PARP1, PARP2, PARPBP, PASK, PCLAF, PCNA, PCNT, PDS5B, PGRMC1, PHF19, PIMREG, PKM, PKMYT1, PLA2G15, PLK1, PLK4, POC1A, POLA2, POLD1, POLD3, POLE, POLH, POLQ, PPIA, PPP5C, PRC1, PRIM1, PRIM2, PRKDC, PRPS2, PRR11, PSIP1, PTMA, PTTG1, RACGAP1, RAD21, RAD51, RAD51AP1, RAD54B, RAD54L, RAN, RANGAP1, RBBP7, RBBP8, RECQL4, RFC3, RHEB, RHNO1, RNASEH2A, RPA1, RPA3, RPL39L, RRM1, RRM2, SAC3D1, SAE1, SAMD1, SEPHS1, SGO1, SHCBP1, SKA1, SKA2, SKA3, SLC2A4RG, SLF1, SLFN13, SMC1A, SMC2, SMC3, SMC4, SMC6, SNRNP25, SPAG5, SPATA33, SPC24, SPC25, SPDL1, SRRT, SSRP1, STIL, STMN1, SUPT16H, SVIP, SYNE2, TACC3, TCEAL3, TCF19, TDP1, TFDP1, TIMELESS, TK1, TMEM106C, TMPO, TOP2A, TPGS2, TPI1, TPX2, TRAIP, TRIM59, TROAP, TTF2, TTK, TUBA1B, TUBB, TUBG1, TYMS, UBE2C, UBE2T, UBR7, UHRF1, UQCC2, USP1, USP49, VRK1, WDR5, WDR62, WDR76, WEE1, XRCC2, XRCC4, YEATS4, ZGRF1, ZNF367, ZNF85, ZWILCH, ZWINT

Column: 41467_2025_57470_MOESM6_ESM.xlsx-Clusters-Unnamed_46
Genes (31): AIF1, ATP5F1E, C1orf162, CCR2, CD52, COTL1, FAU, FCN1, GABARAP, GAPT, HCST, LAMTOR4, LGALS2, LYZ, MARCO, OAZ1, RPL28, RPS28, RPS9, S100A10, S100A11, S100A4, S100A6, S100A8, S100A9, SERPINA1, SH3BGRL3, TCIRG1, TMSB10, VAMP8, VCAN

Column: 41467_2025_57470_MOESM6_ESM.xlsx-Clusters-Unnamed_54
Genes (390): ACSL5, ACTG1, AFF3, AGPAT1, AKR1C3, ALDOA, ALOX5AP, ANKRD28, ANXA1, AREG, ARF6, ARL4A, ATP5F1B, ATP5PB, AVPI1, B3GNT5, BACC1, BBX, BHLHE40, BID, BRK1, BTF3, BTK, BZW2, C1orf162, C9orf78, CAMLG, CAT, CAVIN2, CCDC107, CCND2, CCNDBP1, CCNI, CCR7, CCRL2, CCT4, CCT6A, CCT8, CD109, CD1B, CD1C, CD1E, CD207, CD300A, CD300C, CD37, CD44, CD48, CD52, CD55, CD83, CDC42EP2, CDKN1A, CFP, CIB1, CKLF, CLEC10A, CLEC4A, CLIC1, CLIC2, CNIH1, CNN2, COMMD6, COPS5, COXFA4L3, CREM, CRIP1, CRYBG1, CST7, CYTIP, DAPP1, DCTN3, DDX21, DECR1, DNAJA1, DNAJC4, DOK2, DUSP4, DUSP5, EEF1A1, EEF1B2, EEF1G, EEF2, EIF1, EIF2S3, EIF3E, EIF3G, EIF3H, EIF3K, EIF3L, EIF3M, EIF4A1, EIF4E2, ELOF1, ELOVL1, ELOVL5, EMD, EREG, ERP29, ETV3, EZR, FAU, FBL, FCER1A, FCGR2B, FDFT1, FGR, FIBP, FLNA, FLT1, FOSL2, FPR1, G0S2, GABARAPL1, GAPDH, GAPT, GDI2, GHITM, GLIPR1, GNG2, GPAT3, GPI, GPR157, GPR183, GPR35, GSTP1, GTF2F1, GTF2F2, GTPBP8, H3-3A, H3-3B, HACD4, HAX1, HDAC9, HINT1, HLA-DPA1, HLA-DPB1, HLA-DQA1, HLA-DQA2, HLA-DQB1, HLA-DRA, HPRT1, HSD17B11, HSP90AB1, HSPE1, ICAM3, ID2, IFI30, IFT20, IGBP1, IL18R1, IL1B, IL1R2, IL2RG, INSIG1, IRF4, IRF7, ISG20, ITGAX, ITGB7, JAML, JARID2, KDM6B, KXD1, LDHB, LGALS2, LILRA2, LILRA6, LIMD2, LMNA, LPXN, LRG1, LSM2, LSP1, LYPD3, MAD1L1, MAP4K1, MAPK1IP1L, MCOLN2, MDH2, MIDN, MIF4GD, MOB3A, MPLKIP, MRPL18, MRPL21, MRPL3, MRPL55, MYADM, MYD88, MYL12A, MYL12B, NACA, NAP1L1, NAPSA, NDEL1, NDRG2, NDUFS7, NDUFS8, NEDD9, NET1, NFE2L2, NLRP3, NOB1, NOP53, NOPCHAP1, NPM1, NR4A2, NR4A3, NTMT1, NUDC, OXA1L, OXCT2, PABPC1, PAK1, PARK7, PBX2, PDCL3, PDE4B, PGAM1, PGK1, PHLDA2, PHLPP1, PKP2, PLAC8, PLAUR, PLD4, PLP2, PLSCR1, PMAIP1, PNP, POLR1D, POLR2G, PPA1, PQBP1, PRAM1, PRCP, PSMA2, PTDSS1, PTPN1, PTTG1, QPCT, RAB11FIP1, RAB20, RAB24, RAB3A, RACK1, RALA, RARA, RBCK1, RBIS, RBMX, RGCC, RGS19, RHOF, RILPL2, RIPK2, RNH1, RPL10, RPL10A, RPL11, RPL14, RPL15, RPL17, RPL18, RPL18A, RPL19, RPL21, RPL23A, RPL24, RPL26, RPL27, RPL28, RPL29, RPL3, RPL30, RPL32, RPL34, RPL35A, RPL37, RPL4, RPL41, RPL5, RPL6, RPL7, RPL7A, RPL8, RPL9, RPLP0, RPS11, RPS12, RPS13, RPS14, RPS15, RPS15A, RPS16, RPS18, RPS19, RPS23, RPS24, RPS25, RPS26, RPS27, RPS27A, RPS3, RPS3A, RPS4X, RPS5, RPS6, RPS6KA3, RPS7, RPS8, RPS9, RPSA, RSL1D1, RSL24D1, RTF2, RUNX3, S100A10, S100A4, S100A6, SATB1, SDE2, SEC11A, SEC13, SELENOK, SEPTIN6, SERBP1, SERPINB1, SERPINF1, SERTAD1, SLC25A5, SLC25A6, SLC2A3, SLC38A1, SLC39A3, SLC7A5, SMDT1, SMNDC1, SNRPF, SOX4, SPIB, SPN, SRGN, SSR3, STIP1, STK17B, STRAP, STX10, SUPT4H1, SYAP1, SYNJ2, SYTL1, TAGLN2, TAMALIN, TBC1D10C, TCP1, TENT4B, TES, THBD, TICAM1, TIMM17A, TIMP1, TIPARP, TKT, TMEM109, TMEM273, TNFSF14, TOB1, TOMM22, TRABD2A, TRAPPC6A, TREM1, TRMT6, TUBA4A, UBE2A, UBE2V1, UQCRC2, UQCRH, UXT, VASP, VDAC2, VDR, VIM, VPS37B, WHAMM, YPEL5, ZC3H12A, ZC3HAV1, ZNF277

Column: 41467_2025_57470_MOESM6_ESM.xlsx-Clusters-Unnamed_62
Genes (238): ABRAXAS1, ACAP1, ACTG1, ADAM8, AFF3, AKR1C3, APEX1, AREG, ATP5PB, BBX, BRK1, BTF3, BZW2, C1orf162, CAT, CAVIN2, CCND3, CD1A, CD1C, CD1D, CD1E, CD207, CD48, CD52, CEACAM4, CFL1, CFP, CHCHD5, CHD1L, CITED4, CKLF, CKS2, CLEC10A, CLEC4A, CLIC1, CLIC2, CLIC3, CLNS1A, CNN2, COA1, COMMD6, COMMD8, COPS3, CORO1A, CRIP1, CRYBG1, CST7, CXCR3, CYTIP, DAPP1, DECR1, DNAJC4, EEF1A1, EEF1B2, EEF1G, EEF2, EIF3G, EIF3H, EIF3L, EIF3M, EIF6, EMC3, ERP29, ETFA, F11R, FAU, FBL, FCER1A, FCGR2B, FLT3, FUT7, GAPT, GCA, GDI2, GHRL, GLIPR1, GPER1, GSTP1, HDAC9, HINT1, HLA-DOB, HLA-DPA1, HLA-DPB1, HLA-DQA1, HLA-DQA2, HLA-DQB1, HLA-DRA, HLA-DRB5, HMOX2, HNRNPA1, HSH2D, HSP90AB1, HSPA1A, HSPA1B, ICAM3, IDO1, IGBP1, IL18R1, IL1R2, IL2RG, IMPDH2, ITGAX, ITGB7, JAML, KCNMB1, LDHB, LGALS2, LILRA2, LIMD2, LSP1, LTB, LY9, LYPD3, MGMT, MRPS30, MYL12A, NACA, NAP1L1, NDRG2, NOPCHAP1, NOTCH4, NR4A1, NUP93, OLA1, P2RY14, PABPC1, PADI4, PAK1, PDCL3, PFDN5, PHB2, PLAC8, PLD4, POLD4, PPA1, PQBP1, PRCP, RAC2, RACK1, RIPOR2, RNF138, RPL10, RPL10A, RPL11, RPL12, RPL14, RPL15, RPL17, RPL18, RPL18A, RPL19, RPL21, RPL22, RPL23A, RPL24, RPL26, RPL27, RPL28, RPL29, RPL3, RPL30, RPL31, RPL32, RPL34, RPL35A, RPL36, RPL36A, RPL37, RPL39, RPL4, RPL41, RPL5, RPL6, RPL7, RPL7A, RPL8, RPL9, RPLP0, RPLP2, RPS11, RPS12, RPS13, RPS14, RPS15, RPS15A, RPS16, RPS18, RPS19, RPS23, RPS24, RPS25, RPS26, RPS27, RPS3, RPS3A, RPS4X, RPS5, RPS6, RPS7, RPS8, RPS9, RPSA, RSL1D1, RUNX2, SCNM1, SEMA4A, SEPTIN6, SERPINB1, SERPINF2, SERTAD1, SINHCAF, SLC25A26, SLC25A5, SLC25A6, SLC38A1, SMIM14, SNAI1, SPIB, SPN, STK17A, STK17B, STRAP, SUB1, SURF2, SVIL, SYTL1, TAGLN2, TIMM10, TLR10, TMEM14C, TNFSF14, TUBA1A, TYW3, UBA52, UCHL3, VASP, VPS29, WDR33

Column: 41467_2025_57470_MOESM6_ESM.xlsx-Clusters-Unnamed_70
Genes (298): ABRACL, ACTB, ACTG1, ACTR3, ADAM19, AFF3, AGPAT1, AIM2, ANPEP, AP3M2, ARPC2, ASB2, ASL, ATP2A3, AUTS2, BATF3, BCL2L14, BEND5, BID, BIK, BIRC5, BTLA, BUD23, C1QBP, C1orf21, C1orf54, CADM1, CALR, CAMK2D, CARHSP1, CBFA2T3, CCDC126, CCDC167, CCNB1, CCND1, CCSER1, CD226, CD59, CDCA2, CDCA7L, CDK2AP2, CDKL5, CENPK, CENPM, CEP55, CFL1, CHEK1, CLCN4, CLEC9A, CLNK, CLSPN, CNN2, CPNE3, CPVL, CRIP1, CSRP1, CST3, CTNNAL1, CXCR3, CYB5R3, CYFIP2, CYP2E1, DAPP1, DBN1, DCTPP1, DCXR, DHFR, DNAJC9, DNASE1L3, DPH2, DPP4, DSTN, DTL, DUT, EBP, ECE1, EEF1B2, EEF1E1, EGLN3, EIF4EBP1, EIF5B, EIF6, ENO1, ENPP1, ENSA, ERICH5, F11R, FABP5, FAM111B, FAM221A, FARS2, FEN1, FKBP1B, FLNB, FLOT2, FLT3, FSCN1, GCSAM, GINS2, GRAP2, GSTP1, H2AZ1, HCCS, HDAC2, HDAC9, HELLS, HIRIP3, HLA-DOB, HMGA1, HNRNPAB, HNRNPR, HOXA7, HSPBP1, IARS1, ICAM3, IDH3A, IDO1, IFT25, IRF8, KIF23, KLF5, LARP1B, LCP1, LIMA1, LMNB1, LRRC42, LRRCC1, LSM4, LSM6, LSP1, LYRM4, MCM2, MCM3, MCM4, MCM5, MCM7, MED27, MGST1, MIF, MND1, MPEG1, MRPL13, MTFR2, MYL12A, MYL6, MZT2A, NAE1, NAP1L1, NAPSA, NCALD, NDC1, NDUFV2, NEGR1, NET1, NHP2, NLRC5, NME1, NME2, NME4, NOLC1, NOP16, NOPCHAP1, NPM3, OCIAD2, ORC6, OXCT1, P2RY10, PAWR, PCLAF, PCNA, PDCD5, PDLIM1, PDLIM7, PHB1, PHF19, PHGDH, PKM, PKMYT1, PLEK, PLK1, PLPP1, PNO1, POLA2, PPIA, PPIB, PPY, PRMT1, PSMA3, PSMA6, PSMA7, PSMB9, PSMC3, PSME2, PTMA, PTPN22, PTTG1, PYCR1, RAB11A, RAB11FIP4, RAB29, RAB7B, RAD51, RAD54L, RANGRF, RGCC, RHOF, RPL10A, RPL14, RPL18A, RPL21, RPL23A, RPL32, RPL35, RPL37, RPL4, RPL8, RPLP0, RPLP1, RPS12, RPS16, RPS18, RPS21, RPS23, RPS24, RPS3A, RPS4X, RPS5, RPS6, RPS8, RPSA, RRP7A, RUBCNL, S100A10, S100B, SAMM50, SAP18, SCFD2, SELL, SELPLG, SEPTIN3, SERPINB1, SERPINF2, SFXN1, SHTN1, SLC1A5, SLC25A20, SNRNP25, SNRPA, SNRPD1, SNRPE, SNX22, SNX3, SPN, SRI, SRPK1, SRSF7, STIL, STK17A, STMN1, SUB1, TACSTD2, TAGLN2, TAP1, TAP2, TGM2, THOC6, TIMELESS, TIMM17B, TK1, TLR10, TMEM14A, TMEM50B, TMEM97, TMSB4X, TOX, TRERF1, TRPV2, TSTD1, TTF2, TTK, TUBA1B, TUBA4A, TUBG1, TXN, UBE2C, UBE2T, UBE2V2, UNG, VAC14, VAV3, WARS1, WDFY4, WDHD1, WDR1, XCR1, ZEB1, ZNF366, ZNF519

Column: 41467_2025_57470_MOESM6_ESM.xlsx-Clusters-Unnamed_78
Genes (68): ABHD17C, ADAM11, ADAM12, ADORA2A, AOC1, ARHGAP8, BCL2L14, BMAL2, CADM3, CARMIL2, CCL19, CCR7, CD160, CD200, DRC1, DSG2, ELOVL7, EPDR1, FSBP, FSCN1, HIGD2B, HPX, IL17RB, IL17REL, IL21R, IL7R, KEL, KIT, KLRC4, LAD1, LAMP3, LIMCH1, LMCD1, LOX, LRRC43, MYO7B, NCCRP1, NEURL1B, OLAH, P2RY14, PLEKHG1, POGLUT2, PPP1R1C, PVR, RAMACL, RAPGEFL1, RARRES2, RBFOX2, ROR2, SAMD14, SERPINE3, SFN, SLC22A23, SLC23A3, SLC7A11, SLC8A3, SLCO5A1, TIFA, TOMM20L, TPST1, TREML1, TRIM63, TUBB2B, USP54, ZDHHC13, ZFTA, ZHX2, ZNF385C

Column: 41467_2025_57470_MOESM10_ESM.xlsx-Figure_2d-Gene
Genes (30): ANKLE1, BATF3, BCL2L14, CCL20, CCL3, CHEK1, DDIAS, FKBP4, FOSL1, G0S2, GZMB, IFNG, IL10, IL2, IL9, LAG3, LIF, NME1, NPW, POLR3G, SEMA7A, SLC27A2, SLC29A1, TLCD1, TMEM97, TNFRSF9, TNIP3, YRDC, ZBED2, ZBTB32

Column: 41467_2025_57470_MOESM10_ESM.xlsx-Figure_4g-Unnamed_0
Genes (6): CD69, CXCL10, IFNG, IL2, IL2RA, TNF
